Source: Rummagene, which extracts columns of genes from supplementary tables. Genes are given as human symbols even where the study used another organism, and not in the table's order.

Genes (26): HTR1A, CA4, PTPN1, CA5A, AKR1B1, DRD2, DRD1, MMP2, CA13, CNR1, LNPEP, CA9, CA5B, SLC47A1, CA6, CNR2, CA2, CA1, SLC6A3, CA3, ADRA1D, CA14, CA7, ERN1, CA12, CCR3
Column: Table9.docx-0-Common_Name

Paper: PMC11979702
